Paper: PMC4391300 (part 1 of 2)
Gene lists read by software from the paper's tables and supplementary files (Rummagene). Names were converted to human gene symbols, whatever the organism studied; row order is not kept.

Column: 13148_2014_94_MOESM7_ESM.xlsx-S10-Unnamed_4
Caption: we used “CGI + gene” involvement as the selection criterion and generated 240 early-, 2**7**  Additional file 7: Table S10: Plasma cfDNA DMGs belong to middle stage of HCC carcinogenesis progression. (XLSX 29 KB)
Genes (244): ABCG4, ABTB1, ACTA1, ACTL6B, ADAMTS15, ADAMTS16, ADAMTSL5, ADD3, ADGRL4, ADIRF, ADRB1, AGPAT2, AHNAK2, AHRR, ALK, ALX3, ANAPC2, AUTS2, B9D1, BCAR1, BHLHA9, BSCL2, C1QL4, C2CD5, C6orf132, CA9, CABCOCO1, CACNA2D2, CACNG8, CALY, CAMSAP1, CARMIL2, CBARP, CBX7, CCDC85C, CCP110, CD8A, CDC42BPG, CFAP46, CFAP90, CHCHD5, CHCHD6, CHDH, CLPSL2, COG8, CPLANE1, CRACDL, CTSH, CYB5R3, CYP1B1, CYTH2, D2HGDH, DFFB, DLGAP2, DLGAP3, DNAAF3, DSCAML1, EEF1AKMT1, EFCC1, ELANE, ELAVL3, EML1, EML4, EPHA10, ERN2, EVA1C, EXOC3L1, FAM193B, FOXE3, FRZB, FSCN2, GAB1, GABBR1, GALNT9, GBGT1, GIPC2, GIPR, GLT1D1, GMEB2, GNAZ, GPC5, GPT2, GRID2IP, GRIK4, GSC2, GYG2, HAS3, HDAC4, HES6, HHIPL1, HOXC5, HTR1A, HTR7, HYLS1, ICAM4, IFT27, IGLON5, INCA1, IRX4, KAZN, KCNC4, KCNG1, KCNN3, KCNT1, KCP, KHSRP, LAMP1, LBX2, LHX3, LIN7B, LITAF, LOXL1, LOXL2, LYRM4, MACF1, MAPDA, MAPK8IP1, MARCHF1, MARCKSL1, MEF2B, MEPCE, MGMT, MOB3A, MOCOS, MRNIP, MRPL34, MRPL41, MTNR1B, MTRES1, NADK, NEFH, NEK5, NES, NKD2, NOP2, NOTCH3, NPY4R, NR2F2, NWD2, OBSCN, P2RY6, PCDH17, PCDHA5, PCDHB12, PCDHB4, PCDHB5, PCDHGA5, PDE12, PDLIM1, PDPN, PDXDC1, PDZD7, PIGH, PIGZ, PIP5K1C, PLEKHD1, PLEKHG5, PLEKHG6, POR, PPP1R15A, PPP1R1B, PRKCG, PRKCZ, PROB1, PRPH, PRRT4, PRSS22, PSMD11, PTCH2, PTGIS, PTPN14, PTPRN2, PUF60, PYY, RAB36, RASL10B, RGCC, RGS11, RHBDF1, RIPOR1, RPS15A, RUSC2, S1PR5, SACK1D, SEPTIN8, SH2D5, SH3BP2, SIM2, SKI, SLC15A3, SLC1A6, SLC25A39, SLC6A11, SLC6A3, SLC8A2, SNN, SPAG17, SPAG6, SPMIP6, SPRED3, SRD5A3, STK32C, STMN1, SULT2B1, SULT4A1, SUSD1, SYNM, SYT6, TCFL5, TCHH, TFAP2E, THAP4, TJP3, TLX2, TMEM179, TMEM37, TMEM61, TNFRSF4, TNXB, TPBGL, TSPAN11, TSPOAP1, TTBK1, TUG1, ULBP3, UNKL, UTS2R, VASH2, VSTM2B, VSTM5, VWA5B1, WDR18, WNK4, WNT6, WWC2, ZBTB38, ZC3HAV1L, ZIK1, ZNF264, ZNF300, ZNF485, ZNF514, ZNF516, ZNF764

Column: 13148_2014_94_MOESM8_ESM.xlsx-S11-Unnamed_4
Caption: + gene” involvement as the selection criterion and generated 240 early-, 272 middle- and 2**8**  Additional file 8: Table S11: Plasma cfDNA DMGs belong to late stage of HCC carcinogenesis progression. (XLSX 29 KB)
Genes (255): ABCA7, ABCB8, ADAM22, ADAM32, ADARB2, ADRB3, AGAP1, AHNAK, ALX4, ANKRD24, APC2, ARL2, ARL9, ATP5ME, AVPR1A, B4GALNT3, BCOR, BICDL2, BIK, BST1, C11orf91, C2CD2, CABLES1, CALY, CAVIN1, CBS, CD247, CD8A, CDIP1, CDK2AP2, CELF4, CELF5, CEP170B, CERS4, CFAP20, CFAP251, CFAP73, CHAT, CHID1, CHST14, CHST15, CNOT3, COCH, COL9A2, COXFA4L2, CRYBG2, CSGALNACT2, CSNK1G2, CSPG5, CTIF, CXCL12, DBNDD1, DCHS1, DFFA, DHX37, DMTN, DNAH10, DNM1, DOC2B, DUOXA1, DYSF, ECE2, ECEL1, EGR3, EHD3, ENDOV, EPHA2, EPHX3, EPS8L1, ESPN, F12, FABP5, FAM110A, FAM184B, FBXO17, FBXO27, FBXO31, FIGNL1, FNBP1, FOSB, FOXA3, FOXC1, FOXE1, FOXG1, FOXL2NB, FOXO3, FUT5, GDF1, GNMT, GPR35, GSE1, GSTP1, HJV, HOXA7, HOXC13, HPCA, HTRA4, ID4, IRX2, ISLR2, ISM2, ITPR3, JCAD, KBTBD11, KCNK12, KCNMB3, KCNT1, KIAA0040, KIRREL2, KLHL11, LHX6, LIMCH1, LIMS2, LMAN2, LMF1, MAG, MAPK8IP2, MARCHF10, MARCHF3, MCM5, MFSD2A, MMP11, MMP25, MMP9, MOGAT3, MROH1, MTERF1, MTURN, NAA30, NAALADL1, NACC2, NBPF3, NFIC, NICOL1, NKX2-3, NOL3, NOXA1, NPBWR1, NRTN, NSMCE4A, NSUN7, OLFM2, OR10H2, OTOP3, OXT, PAK6, PAPLN, PAX8, PCDH17, PCDHGA3, PCDHGB1, PDE1C, PDZRN3, PENK, PEX10, PGLYRP1, PHF20, PIMREG, PKD1, PKMYT1, PLBD1, PLEK2, PLEKHD1, PLPPR3, PLSCR3, PLXND1, PNLIPRP2, PPFIA4, PRKRA, PRTN3, PSMA1, PTGFRN, PTGR3, PTPRN2, RAB12, RARA, RASGRF2, RASL11B, RBFA, RBP1, REEP6, RGMA, RGS9BP, RPH3AL, RUFY2, S1PR5, SAMD14, SCAMP5, SCARF2, SCRT1, SCUBE1, SEC14L4, SEMA6C, SEPTIN5, SFMBT2, SGCB, SHANK1, SHH, SHROOM1, SKOR2, SLC12A5, SLC12A9, SLC13A5, SLC17A7, SLC25A22, SLC25A23, SLFN13, SMKR1, SMPD3, SNRPF, SOST, SPAG4, SPATA2L, SPMIP6, SPTBN4, SRCIN1, SVIL, SYMPK, SYNPO, TAFA5, TAOK2, TBCD, TBX15, TCERG1L, TGFBI, TLX1, TMEM179, TMEM238, TNFSF9, TNNC2, TNRC18, TPRG1L, TRABD, TRH, TRMT9B, TSPOAP1, VIPR1, VIPR2, VLDLR, VMO1, VPS13D, VSTM4, VWA2, WDR35, WDR74, WIPF3, WNT10B, WNT2B, WWC1, ZFHX2, ZIC4, ZIC5, ZMYND10, ZNF335, ZNF454

Column: 13148_2014_94_MOESM21_ESM.xlsx-S1-Supplementry_Table_S1_Primer_sets_for_MSP_and_qMSP_analysis_of_candidate_genes
Caption: analyses. Methylation-specific PCR (MSP) primer pairs were designed using online software (http://www.urogene.org/cgi-bin/methprimer/methprimer.cgi; Additional file **21**)  Additional file 21: Table S1: Primer sets for MSP and qMSP analyses of candidate genes. (XLSX 19 KB)
Genes (37): AR, BARHL2, C2CD4B, CFAP74, CYP1B1, EIF2AK3, FGF3, FOXD3, FUT2, GALNT17, GPR158, H4C6, HS3ST3A1, KCNH3, KCNT1, KCNV1, KDM1A, NKX2-6, NKX6-1, NOL4L, PAX3, PRDM13, RAX, SFRP2, SHISA7, SLC19A3, SLC25A5, SMPD3, SOX11, SOX9, TAFA2, TBX1, TBX20, TNFRSF25, TOX2, TPBG, ZNF300

Column: 13148_2014_94_MOESM21_ESM.xlsx-Sheet1-ADAMTS12
Genes (106): ADAMTS20, ADRA1A, AIFM1, AK1, ANKRD13B, AP5B1, APBB2, AR, ARHGAP39, ATP11A, AUH, BARHL1, BARHL2, BHLHE23, BIK, C2CD4B, C2CD4D, CALCA, CBX2, CDHR5, CFAP74, CHRD, CPNE9, CYP1B1, CYP26B1, DBX1, DCSTAMP, EBF4, EIF2AK3, ELK1, EPS8L1, FAM222A, FERD3L, FGF3, FOXB1, FOXD3, FOXD4, FUT2, GALNT17, GDF10, GPR158, GTF2IRD1, H4C6, HS3ST3A1, INPP5D, IQSEC1, KCNE3, KCNH3, KCNT1, KCNV1, KDM1A, LIAT1, MAOA, MAOB, MTAP, NEFM, NKX2-6, NKX6-1, NOL4L, ONECUT1, PAX3, PENK, PLP2, PRDM13, RASL12, RAX, SCRT1, SDC3, SEMA6C, SFRP2, SHISA7, SLC19A3, SLC25A5, SLC34A2, SLC43A2, SLFN13, SMPD3, SOX11, SOX9, SPI1, SPMIP6, SRGAP3, TAFA2, TBX1, TBX20, TBX3, TCIRG1, TIMM8A, TMEM144, TMEM163, TMEM238, TNFRSF25, TOX2, TPBG, TRIP6, TRPC6, TRPS1, TSC22D4, TUSC3, UXT, ZFP42, ZFPM1, ZIC4, ZNF114, ZNF300, ZNF598

Column: 13148_2014_94_MOESM15_ESM.xlsx-S18-Unnamed_4
Caption: specific to HCC and 178 were specific to NSCLC (Figure 3D and Additional file **15**)  Additional file 15: Table S18: Plasma cfDNA DMGs shared between HCC and NSCLC. (XLSX 42 KB)
Genes (340): ABLIM3, ABO, ACTA1, ADAM32, ADAMTS16, ADAMTSL5, ADIRF, ADRA1A, ADRB1, ADRB3, AFF4, AGAP1, AGPAT2, AHNAK, AHNAK2, AHRR, ALK, ALX3, ALX4, ANKRD24, APC2, ATP5ME, AUTS2, BCAR1, BHLHA9, BICDL2, BIK, BSCL2, BTN1A1, C11orf91, C1QL4, C6orf132, CA9, CABCOCO1, CACNA2D2, CACNG8, CALY, CAMSAP1, CARMIL2, CBX7, CCDC85C, CD14, CD8A, CDC42BPG, CDIP1, CDKN2A, CEBPB, CELSR3, CEP170B, CERS4, CFAP251, CFAP46, CHAT, CHCHD6, CHFR, CHST14, CHST15, CLPSL2, COCH, COG8, COXFA4L2, CPLANE1, CPNE5, CRACDL, CSGALNACT2, CSPG5, CTIF, CTSH, CYP1B1, CYTH2, D2HGDH, DLGAP3, DNAAF3, DNM1, DSCAML1, DUOXA1, DYSF, EBF3, ECSIT, EFCC1, EGR3, EHD3, ELANE, ELAVL3, EML1, EPHA10, EPS8L1, ERN2, ESPN, ESYT2, EVA1C, EXOC3L1, FABP5, FAM107A, FAM167A, FAM184B, FAM193B, FBXO17, FNBP1, FOSB, FOXA3, FOXE1, FOXG1, FOXO3B, FRZB, FUT5, GABBR1, GATM, GBGT1, GIPC2, GIPR, GLT1D1, GNAZ, GPC5, GPR27, GRID2IP, GSC2, GSE1, GYG2, HAND2, HAP1, HAS3, HDAC11, HDAC4, HEATR6, HES6, HJV, HMOX2, HOXA7, HOXC4, HOXC5, HPCA, HTR7, HTRA4, HYLS1, IFT27, IGDCC4, IL36R, IRX2, IRX4, ISLR2, JCAD, JOSD1, KAZN, KBTBD11, KCNA7, KCNK12, KCNMB3, KCNN3, KCNT1, KCP, KHSRP, LBX2, LIMCH1, LIN7B, LITAF, LMAN2, LOXL2, LRRC8E, LYRM4, MACF1, MAFA, MAG, MAPDA, MAPK8IP2, MAPT, MEF2B, MEIS1, MEPCE, METRNL, MGMT, MLNR, MMP11, MOCOS, MROH1, MRPL41, MTNR1B, NAA30, NAALADL1, NACC2, NBEA, NDNF, NEFH, NEK5, NES, NFATC2, NFIC, NKD2, NLGN4X, NMBR, NOL3, NOTCH3, NOXA1, NPBWR1, NPFFR2, NPY4R, NR2F2, NSUN7, NT5DC3, NWD2, OTOP3, OXT, PAPLN, PCDH17, PCDH8, PCDHA4, PCDHA5, PCDHB11, PCDHB16, PCDHB4, PCDHGA3, PCDHGA5, PDE12, PDE1C, PDXDC1, PDZD4, PDZD7, PDZRN3, PEX10, PFKP, PGLYRP1, PHOX2A, PIGZ, PKMYT1, PLEC, PLEKHD1, PLEKHG5, PLEKHG6, PLXNB1, POR, PPP1R1B, PRKCZ, PROB1, PRPH, PRRT4, PRTN3, PSD, PSMD11, PTCH2, PTGIS, PTGR3, PTPN14, PUF60, QTGAL, RAB36, RASGRF2, RASL10B, RBP1, RGCC, RGMA, RHBDF1, RNH1, RPH3AL, RUSC2, S1PR4, S1PR5, SACK1D, SBF1, SCARF2, SCN8A, SCUBE1, SEC14L4, SEC16A, SEMA6C, SERTM1, SGCB, SH2D5, SH3BP2, SHANK1, SHH, SHISA8, SIM2, SKI, SLC12A5, SLC12A7, SLC13A5, SLC15A3, SLC16A3, SLC17A7, SLC25A39, SLC5A8, SLC6A11, SLC6A3, SLC8A2, SMPD3, SNN, SNRPF, SPAG6, SPMIP6, SPRED3, SPTBN4, SRCIN1, SRD5A3, STK32C, SULT4A1, SYMPK, SYNM, SYNPO, TAFA5, TBX4, TCERG1L, TCFL5, TCHH, TDG, TFAP2E, TGFBI, THEM4, TLX2, TMEM163, TMEM179, TMEM238, TMEM61, TNFRSF4, TNRC18, TNXB, TRABD, TRABD2B, TSPAN11, TSPAN33, TTBK1, TTC14, UBE2V2, UNKL, UTS2R, VLDLR, VSTM2B, VWA5B1, WIPF3, WNT10A, WNT6, WT1, WWC2, XYLB, ZC3HAV1L, ZIK1, ZNF300, ZNF507, ZNF514, ZNF516, ZNF764

Column: 13148_2014_94_MOESM6_ESM.xlsx-S9-Unnamed_4
Caption: + gene” involvement as the selection criterion and generated 240 early-, 272 middle- and 28**6**  Additional file 6: Table S9: Plasma cfDNA DMGs belong to early stage of HCC carcinogenesis progression. ※logarithmic transformations of P values to show significance levels of differentially methylated regions (for DMR estimations) or methylation blocks (for MACS). Higher values indicate higher probabilities of DMR or methylation blocks. (XLSX 26 KB)
Genes (218): ABCG4, ABLIM3, ACSF3, ACTA1, ACTL6B, ADAMTS15, ADAMTS16, ADAMTSL5, ADD3, ADGRL4, ADIRF, ADRB1, AFF4, AGPAT2, AHCY, AHDC1, AHNAK2, AHRR, ALG6, ALK, ALX3, ANAPC2, ANK1, AUTS2, B3GNT3, BCAR1, BSCL2, C16orf46, C1QL4, CA9, CABCOCO1, CACNA2D2, CACNG8, CALY, CAMSAP1, CAPN2, CARMIL2, CBX7, CCDC85C, CD8A, CDC42BPG, CEBPB, CFAP46, CFD, CHCHD6, CHCT1, CHDH, CLPSL2, COG8, COL6A2, COQ3, CPLANE1, CRACDL, CTSH, CYP1B1, CYTH2, D2HGDH, DFFB, DLGAP2, DNAAF3, DRC4, DSCAML1, EEF1AKMT1, EFCC1, ELANE, ELAVL3, EML1, EML4, EPHA10, ERN2, EVA1C, EXOC3L1, FOXE3, FRZB, FSCN2, GABBR1, GALNT9, GATM, GBGT1, GFOD1, GMEB2, GNAZ, GPC5, GRIK4, GSC2, GYG2, HAS3, HDAC4, HES6, HHIPL1, HOXC5, HSPBP1, HTR1A, HTR7, HYLS1, ICAM4, IGLON5, INTS10, IRX4, KAZN, KCNC4, KCNG1, KCNN3, KCNT1, KCP, KHSRP, KRCC1, LAMP1, LIN7B, LITAF, LOXL1, LYRM4, MACF1, MAPDA, MARCKSL1, MEF2B, MEPCE, MGMT, MOB3A, MOCOS, MRNIP, MRPL41, MTARC1, MTNR1B, NDNF, NEFH, NES, NKD2, NOTCH3, NPY4R, NR2F2, NUMBL, NWD2, OBSCN, P2RY6, PCDH17, PCDHA5, PCDHB12, PCDHB4, PCDHB5, PCDHGA5, PDE12, PDPN, PDXDC1, PDZD7, PEX26, PHF2, PIGH, PIP5K1C, PLEKHD1, PLEKHG6, POLD1, PPP1R15A, PPP1R1B, PRKCZ, PROB1, PRPH, PRRT4, PSMD11, PTCH2, PTGIS, PTPN14, PUF60, RAB36, RASL10B, RASL11A, RGCC, RGS11, RHBDF1, RPS15A, RUSC2, SEPTIN8, SH3BP2, SIM2, SKI, SLC15A3, SLC1A6, SLC25A39, SLC6A3, SLC8A2, SNN, SPAG6, SPRED3, SRD5A3, STK32C, STMN1, SYNM, SYT6, TAFA5, TATDN2, TCFL5, TCHH, TFAP2E, TGFB1I1, TLX2, TMEM179, TMEM37, TNFRSF4, TNXB, TPBGL, TSPAN11, TTBK1, TTC14, UNKL, VASH2, VSTM2B, VWA5B1, WNK4, WNT6, WT1, WWC2, ZBTB38, ZC3HAV1L, ZFYVE19, ZIK1, ZNF300, ZNF516, ZNF764

Column: 13148_2014_94_MOESM9_ESM.xlsx-S12-Unnamed_4
Caption: within CGIs themselves, indicating the importance of considering CGI shores in DNA methylome analyses [1**9**]  Additional file 9: Table S12: Early HCC development-associated DMGs in cfDNA as determined by genomic CGI involvement. (XLSX 25 KB)
Genes (196): ABCG4, ABTB1, ACTA1, ADAMTS15, ADAMTSL5, ADD3, ADGRL4, ADIRF, ADRB1, AHRR, ALK, ALX3, ANAPC2, AUTS2, B9D1, BCAR1, BHLHA9, BORCS8-MEF2B, BSCL2, C1QL4, C6orf132, CA9, CABCOCO1, CACNA2D2, CACNG8, CALY, CBX7, CCDC85C, CDC42BPG, CFAP90, CHCHD6, CLPSL2, COG8, CRACDL, CTSH, CYP1B1, CYTH2, D2HGDH, DFFB, DLGAP2, DLGAP3, DNAAF3, EFCC1, ELANE, ELAVL3, EPHA10, ERN2, EVA1C, EXOC3L1, FOXE3, FRZB, FSCN2, GABBR1, GALNT9, GIPC2, GIPR, GNAZ, GNG3, GPC5, GPT2, GRID2IP, GRIK4, HAS3, HDAC4, HHIPL1, HOXC4, HOXC5, HOXC6, HTR1A, HTR7, HYLS1, ICAM4, IGLON5, IL17RB, INCA1, IRX4, KAZN, KCNC4, KCNN3, KCNT1, KCP, LBX2, LCMT2, LHX3, LIN7B, LITAF, LOXL1, LOXL2, LYRM4, MACF1, MAPK8IP1, MOB3A, MOCOS, MORC2, MRNIP, MRPL41, MRPL43, MTNR1B, NBPF10, NEFH, NEK5, NES, NKD2, NPY4R, NR2F2, OBSCN, P2RY6, PCDH17, PCDHA1, PCDHA2, PCDHA3, PCDHA4, PCDHA5, PCDHB12, PCDHB4, PCDHB5, PCDHGA1, PCDHGA2, PCDHGA3, PCDHGA4, PCDHGA5, PCDHGB1, PCDHGB2, PDE12, PDF, PDLIM1, PDXDC1, PDZD7, PIGH, PIP5K1C, PLEKHG5, PLEKHG6, PPP1R15A, PPP1R1B, PRKCG, PRKCZ, PROB1, PRPH, PRRT4, PRSS22, PTCH2, PTGIS, PTPN14, PYY, RAB36, RASL10B, RHBDF1, RSPH14, RUSC2, S1PR5, SH2D5, SIM2, SKI, SLC15A3, SLC1A6, SLC25A39, SLC6A3, SLC8A2, SPAG17, SPAG6, SPMIP6, SPRED3, SRD5A3, STMN1, SULT2B1, SULT4A1, SYNM, SYT6, TCHH, TEKTL1, TFAP2E, THAP4, TJP3, TLX2, TMEM179, TMEM37, TNFRSF25, TNFRSF4, TNXB, TPBGL, TSPAN11, TSPOAP1, TTBK1, UNKL, VASH2, VSTM2B, VSTM5, VWA5B1, WNK4, WNT6, ZBTB38, ZCWPW1, ZNF264, ZNF300, ZNF485, ZNF514

Column: 13148_2014_94_MOESM16_ESM.xlsx-S19-Unnamed_4
Caption: were specific to NSCLC (Figure 3D and Additional file 15: Table S18, Additional file **16**)  Additional file 16: Table S19: Plasma cfDNA DMGs in HCC after deletion of NSCLC DMGs. (XLSX 46 KB)
Genes (370): ABCG4, ACHE, ADAM22, ADAMTS15, ADAMTSL5, ADARB2, ADCY4, ADGRL4, ADORA3, ADRA1B, ADRB3, AGRN, AJUBA, ALPL, ALX4, AMDHD2, AMH, AMN, ANAPC11, ANKRD11, APBB2, AQP5, ARHGAP45, ARHGDIG, ARHGEF26, ARID3C, ARL2, ARL9, ASB18, ATP11A, ATP6V0C, ATP8A2, AVPR1A, B4GALNT3, BCKDK, BCOR, BCR, BIK, BMP2, BST1, C16orf86, CACNA1I, CACNG3, CALCA, CALY, CAMK1D, CAVIN3, CBLN4, CBS, CCDC134, CCDC136, CCDC61, CD247, CD8A, CDC42EP2, CDK2AP1, CDR2, CEL, CELF4, CELF5, CFAP251, CHAT, CHDH, CHID1, CHRDL2, CHST6, CLDN11, CNNM3, CNOT12, COL16A1, COL5A3, COL9A2, CPAMD8, CRMP1, CRYBG2, CXCL12, CXXC5, CYB5R2, CYP26B1, CYP26C1, DBNDD1, DBNDD2, DFFA, DFFB, DLGAP2, DMRT1, DMTN, DNAH10, DNAH9, DNAJB6, DOC2B, DRD4, DTX4, ECE2, ECEL1, EEF1A2, ELAVL2, EML4, ENTREP3, EPHA2, EPHX3, EPN2, EPS8L2, EVX2, FAAH, FAM110A, FAM222A, FBXO27, FDFT1, FERD3L, FGF8, FIGNL1, FNDC1, FOXA2, FOXC1, FOXE3, FOXO3, FOXP4, FSTL3, FXYD3, GABRG3, GAD1, GALNT9, GATA4, GBX2, GDPD5, GFRA4, GMEB2, GMPPA, GNMT, GP5, GPR83, GPT2, GSTP1, GUCA1A, HBEGF, HES4, HIVEP3, HOXC13, HPCAL4, HS3ST3A1, HSF4, HTR1A, HTR2C, ICAM4, ID4, IER3IP1, IFNLR1, IGDCC4, IGLON5, INCA1, INSM2, INSYN2A, IRX2, IRX5, ISL2, ISLR2, ITGB4, ITGBL1, KBTBD11, KCNC4, KCNH6, KDF1, KIAA0040, KIRREL2, L3MBTL4, LAD1, LAMP1, LFNG, LHX1, LHX6, LHX9, LMAN2, LMF1, LONP2, LOXL1, LZTS3, MAGI1, MARCKSL1, MED18, MED4, MEIS1, MFSD2A, MMP25, MMP9, MOB3A, MOGAT3, MRNIP, MTURN, MVB12B, MYF6, NACC2, NADK, NBEA, NFYB, NICOL1, NKAIN1, NKX2-3, NKX2-8, NKX6-2, NLRP6, NOL4L, NOTCH3, NPAS4, NPTX2, NRK, NRN1, NUPR2, OBSCN, OLFM2, OR10H2, P2RY2, P2RY6, PATZ1, PAX1, PAX8, PCDH7, PCDHA6, PCDHA9, PCDHAC1, PCDHB12, PCDHB5, PCDHGB1, PCDHGB3, PDE2A, PDE9A, PDPN, PENK, PGLYRP2, PHF20, PHOX2B, PHYHIPL, PKD1, PKIG, PLD3, PLEK2, PLK3, PLPPR3, PLXND1, PNCK, PNLIPRP2, PODXL2, PON3, POU2AF3, PPFIA4, PPP1R13L, PRDM16, PRSS22, PRTN3, PTPN18, PTPRG, PTPRN2, PYY, RAB12, RAB6B, RAP1GAP, RARA, RASA3, RASGEF1C, RASL11B, RBFA, RBM47, RBP7, RET, RFX1, RGS9BP, RPAP1, RRBP1, S1PR5, SARDH, SCAMP5, SCMH1, SCRT1, SCRT2, SEMA6D, SFMBT2, SHROOM1, SIM1, SKOR2, SLC10A4, SLC12A5, SLC12A8, SLC12A9, SLC19A1, SLC1A6, SLC25A22, SLC25A23, SLC29A4, SLC2A9, SLC32A1, SLC35F3, SLC35F4, SLFN13, SMIM17, SMIM45, SNCB, SNTG2, SOST, SOX1, SOX7, SPAG4, SPEG, SPI1, SPIRE2, SPMIP6, SPTBN4, STK11, STMN1, SUN1, SVIL, TAOK2, TBX15, TBX2, TBX20, TBX3, TBX4, TCAF1, TCF15, TCF7, TCF7L2, TERF2, THAP4, THEM6, TLX1, TMEM132E, TNFSF9, TNNC2, TPBGL, TPPP3, TRH, TRIL, TRNP1, TSKU, TSPAN4, TSPAN9, TTC9B, TUBGCP5, TWIST2, TXNRD2, UBALD1, UNC93B1, UPK3B, VASH2, VAX1, VAX2, VIPR1, VIPR2, VMO1, VPS13D, VSX1, WASHC3, WNK4, WNT10B, YAE1, ZACN, ZBTB38, ZFHX2, ZFYVE28, ZIC1, ZIC4, ZIC5, ZMYND10, ZNF148, ZNF264, ZNF335, ZNF454, ZNF560, ZNF619, ZNF703, ZNF808

Column: 13148_2014_94_MOESM11_ESM.xlsx-S14-Unnamed_4
Caption: involvement (Additional file 9: Table S12, Additional file 10: Table S13 and Additional file **11**)  Additional file 11: Table S14: Late HCC development-associated DMGs in cfDNA as determined by genomic CGI involvement. (XLSX 27 KB)
Genes (232): ACHE, ADCY4, ADORA3, ADRA1A, ADRB3, AJUBA, ALPL, ALYREF, AMH, AMN, ANKRD11, APBB2, ARHGAP45, ARHGEF26, ARID3C, ASB18, ATP11A, ATP8A2, BCOR, BCR, BMP2, BTN1A1, C16orf86, CALCA, CAVIN3, CBLN4, CCDC61, CD14, CDK2AP1, CDKN2A, CEL, CHST6, CLDN11, CNNM3, CNOT12, COL16A1, COL18A1, COL5A3, CPAMD8, CRMP1, CXXC5, CYP26B1, CYP26C1, DBNDD2, DMRT1, DNAH9, DOCK1, DTX4, EBF3, EEF1A2, ELAVL2, ENTREP3, EPN2, EPS8L2, ESYT2, EVX2, FAAH, FAM107A, FAM110A, FAM222A, FBXL8, FERD3L, FGF8, FNDC1, FOXO3B, FOXP4, FXYD3, GABRG3, GAD1, GALR2, GATA4, GBX2, GFRA4, GP5, GPR83, GUCA1A, HBEGF, HIVEP3, HOXC4, HOXD4, HS3ST3A1, HTR2C, INSM2, IRX2, IRX5, ISL2, ITGBL1, KCNA7, KCNH6, KDF1, KLHL1, L3MBTL4, LGI4, LHX1, LHX9, LZTS3, MAGI1, MEIS1, MLNR, MMP9, MYF6, NBEA, NKAIN1, NLGN4X, NLRP6, NMRAL1, NOL4L, NPAS4, NPTX2, NRK, NRN1, NUPR2, PATZ1, PAX1, PCDH7, PCDH8, PCDHA1, PCDHA10, PCDHA11, PCDHA12, PCDHA13, PCDHA2, PCDHA3, PCDHA4, PCDHA5, PCDHA6, PCDHA7, PCDHA8, PCDHA9, PCDHAC1, PCDHB11, PCDHB16, PCDHGA1, PCDHGA10, PCDHGA11, PCDHGA12, PCDHGA2, PCDHGA3, PCDHGA4, PCDHGA5, PCDHGA6, PCDHGA7, PCDHGA8, PCDHGA9, PCDHGB1, PCDHGB2, PCDHGB3, PCDHGB4, PCDHGB5, PCDHGB6, PCDHGB7, PDE2A, PDXDC1, PDZD4, PGLYRP2, PHOX2B, PLD3, PLK3, PNCK, PODXL2, POU2AF3, PPP1R13L, PRDM16, PTPN18, PTPRG, QTGAL, RAB6B, RAP1GAP, RET, RFX1, RNH1, RRBP1, S1PR4, SARDH, SBF1, SCARF2, SCN8A, SCRT2, SEC16A, SEMA6D, SIM1, SLC10A4, SLC12A7, SLC12A8, SLC29A4, SLC2A9, SLC32A1, SLC35F3, SLC35F4, SLC5A8, SLC6A11, SMIM17, SMIM45, SNCB, SNTG2, SOX1, SOX7, SPI1, SPTBN4, SUN1, TBX2, TBX20, TBX3, TBX4, TCAF1, TCF15, TEX22, TLX1, TMEM132E, TRABD2B, TRIL, TSKU, TSPAN4, TSPAN9, TTC9B, TUBGCP5, TWIST2, TXNRD2, UNC93B1, UPK3B, VSX1, WNK4, WNT10A, YAE1, ZDHHC1, ZFYVE28, ZIC1, ZNF148, ZNF560, ZNF619, ZNF703, ZNF808

Column: 13148_2014_94_MOESM14_ESM.xlsx-S17-Unnamed_4
Caption: file 9: Table S12, Additional file 10: Table S13 and Additional file 11: Table S**14**  Additional file 14: Table S17: Late HCC development-associated DMGs in cfDNA as determined by genomic CGI-shore involvement. (XLSX 81 KB)
Genes (883): ABHD12B, ABHD14B, ABI2, ABI3, ABR, ACACA, ACBD7, ACHE, ACOX3, ACP6, ACSF3, ADAMTS10, ADAMTS17, ADAMTS2, ADAP1, ADAR, ADCK1, ADCY4, ADGRB1, ADGRD1, ADORA3, ADRB3, AGAP2, AHCY, AKR7A3, AKT1, ALDH3B1, ALPL, ALS2CL, ALYREF, AMH, AMZ1, ANKHD1-EIF4EBP3, ANKLE1, ANKRD11, ANKRD13D, ANKRD23, ANKRD65, ANO7, AP3D1, APBA3, APBB2, APC2, ARCN1, ARFIP2, ARHGAP40, ARHGAP44, ARHGAP45, ARHGEF18, ARHGEF26, ARID3C, ARL8B, ASAP2, ASB18, ASRGL1, ATAD3A, ATF1, ATG13, ATP11A, ATP2A3, ATP5F1A, ATP8A2, ATP8B3, B3GAT1, B4GALNT3, B4GALT7, BANP, BBC3, BCAN, BCOR, BCR, BFAR, BLM, BLOC1S3, BMP2, BRAT1, BRDT, BRSK2, BTBD17, BTN1A1, C16orf86, C1QBP, C1QL1, C1QTNF9, C6orf132, C9orf50, CACNA1B, CACNB4, CACNG6, CACNG7, CACYBP, CALCA, CAMKK1, CAMKMT, CAMTA1, CAPN5, CASKIN1, CATSPERG, CAVIN3, CBFB, CCAR1, CCDC134, CCDC159, CCDC169, CCDC169-SOHLH2, CCDC40, CCDC59, CCDC61, CCT3, CCT6A, CCT7, CD14, CD81, CDC25A, CDK10, CDK2AP1, CDKN1A, CDKN2A, CDR2L, CEL, CELSR2, CENPA, CENPT, CEP19, CHD5, CHFR, CHRD, CHRNA3, CHRNB2, CHST13, CHST6, CHURC1-FNTB, CIB1, CKAP2, CLDN11, CLDN6, CLIP2, CLK3, CLPTM1, CLSTN1, CMIP, CNGB1, CNN2, CNN3, CNNM3, CNOT11, CNOT12, CNTD1, COL12A1, COL16A1, COL18A1, COL20A1, COL23A1, COL5A3, COPG1, CORO1A, COX10, COX5A, CPAMD8, CPSF7, CRAMP1, CRHBP, CRMP1, CROCC, CSTF1, CSTPP1, CTBS, CTC1, CTH, CTIF, CTTN, CUL4A, CUX1, CWC22, CWF19L1, CXXC5, CYB5D1, CYP11A1, CYP26C1, CYSTM1, D2HGDH, DAZAP1, DAZL, DBNDD2, DBP, DCAF13, DDX11, DENND3, DFFA, DHRS1, DHRS4L2, DLK1, DLL3, DNAAF4, DNAH17, DNAH9, DNAJC17, DNAJC5, DNM1, DNMT3L, DOCK1, DOCK6, DOHH, DPF2, DPYSL4, DSCAML1, DTD2, DTX4, DUSP12, DYNLT2B, DYRK1B, E4F1, EDRF1, EEF1A2, EEIG1, EFCAB13, EFTUD2, EHD1, EHHADH, EIF3B, EIF3K, EIF4B, EIF4ENIF1, ELAPOR1, ELAVL2, ELAVL3, ELOVL3, EMILIN3, ENTREP3, EOMES, EPHB3, EPN2, EPOR, EPS8L2, ERICH1, ESPN, ESRRB, ESYT1, ESYT2, EVPL, EXD3, EXOSC5, FAABTP, FAAH, FAM107A, FAM110A, FAM222A, FANCD2OS, FBLN1, FBLN5, FBLN7, FBXL12, FBXL16, FBXL8, FBXO31, FBXO34, FBXO39, FBXO6, FCGRT, FERD3L, FFAR4, FGF8, FGGY, FMC1-LUC7L2, FNDC1, FNTB, FOXK2, FOXO3B, FOXP4, FRAS1, FRMD1, FRMD4A, FUCA2, FXYD3, GAD1, GADD45B, GAL3ST4, GANAB, GART, GFRA4, GGACT, GID8, GLB1, GNAL, GNB5, GNG7, GNPAT, GOLGA3, GP5, GPD1L, GPR17, GPR68, GPR83, GPSM3, GRAMD1A, GRK2, GSTO2, GTF3C6, GUCA1A, GZF1, HAS1, HBEGF, HCK, HDAC10, HDGFL2, HDLBP, HEATR4, HEATR5B, HECTD4, HEXA, HHAT, HILPDA, HIVEP3, HLA-DPB1, HLA-E, HLCS, HM13, HMBS, HMOX2, HNRNPM, HNRNPUL2, HOXB2, HOXC4, HOXC5, HOXD4, HPD, HPN, HS3ST3A1, HSDL2, HSF1, HSPA4L, HVCN1, IFT172, IFT25, IGLON5, IHH, IL17RC, IL17REL, ILKAP, IMPA2, ING5, INSR, IP6K1, IPO4, IQANK1, IQSEC3, IRX5, ISL2, ISOC2, ITGAE, ITGBL1, ITPK1, ITPKB, JADE1, KANK2, KAZN, KCNA2, KCNA7, KCNAB3, KCNG1, KCNH2, KCNH3, KCNH4, KCNH6, KCNK1, KCTD12, KCTD16, KCTD17, KCTD7, KDELR2, KDF1, KDM1A, KDM2B, KDM7A, KIAA0930, KIF19, KIF24, KIFC1, KIRREL2, KLF16, KLHDC1, KLHL1, KLHL11, KLHL26, KLHL8, KNL1, KRTCAP3, L3MBTL4, LAMP3, LATS2, LDHD, LDLRAD2, LGI4, LHX9, LIMD1, LIMS2, LIN54, LINGO3, LIPT1, LLGL2, LMBRD2, LMNB2, LMO7, LMTK3, LONP1, LPCAT1, LPIN3, LRRC59, LRRC9, LTA4H, LUC7L2, LZTS3, MAGI1, MAGOH, MAMDC2, MAP3K10, MAPRE3, MCFD2, MCM6, MCMBP, MCOLN1, MDN1, MEGF6, MEIG1, MEIS1, MEOX1, MFAP1, MICAL3, MICB, MLNR, MMP15, MMP9, MNT, MORN2, MOSMO, MPPED1, MRC2, MRPS26, MRPS27, MTCL2, MTF1, MTFR1L, MTPAP, MUC20, MYADM, MYBPC2, MYF6, MYO1C, MYO1D, MYO7A, MZT1, N4BP2L1, NAA60, NADK, NAGPA, NARF, NBEA, NCAPH2, NCOR2, NDE1, NDUFA11, NDUFB6, NDUFS2, NDUFS7, NEDD4L, NEK8, NFATC1, NFIB, NGRN, NIBAN2, NKAIN1, NKPD1, NLGN4X, NLN, NLRC3, NME1-NME2, NME2, NMRAL1, NOL11, NOL4L, NOM1, NOP2, NPLOC4, NPR1, NR1H3, NRBP1, NRF1, NRK, NRN1, NRXN2, NTNG2, NUP210, NUP214, NUP50, NUP85, NUPR2, OPA3, OSBPL5, OXGR1, P4HB, PACSIN1, PAIP2, PAK4, PALM, PARD6B, PATZ1, PCDHA1, PCDHA2, PCDHA3, PCDHA4, PCDHA5, PCDHA6, PCDHA7, PCDHA8, PCDHA9, PCDHB11, PCDHB16, PCDHB4, PCDHB6, PCDHGA1, PCDHGA10, PCDHGA11, PCDHGA12, PCDHGA2, PCDHGA3, PCDHGA4, PCDHGA5, PCDHGA6, PCDHGA7, PCDHGA8, PCDHGA9, PCDHGB1, PCDHGB2, PCDHGB3, PCDHGB4, PCDHGB5, PCDHGB6, PCDHGB7, PCDHGC3, PCDHGC4, PCDHGC5, PCGF3, PDE2A, PDGFB, PDHA1, PDP1, PDXDC1, PDZD4, PDZD7, PEMT, PER3, PFKFB3, PGAP6, PGLYRP2, PGM1, PHETA1, PHOX2B, PIGG, PIP5KL1, PKD2L1, PKNOX2, PKP4, PLCD1, PLCG2, PLD3, PLEKHA5, PLK3, PLPP1, PLPP7, PLPPR2, PLXNA1, PLXNB2, PNCK, POC5, PODXL2, POMGNT1, PON3, POP4, POU2AF3, PPFIA3, PPFIBP2, PPIL2, PPM1G, PPP1R13L, PPP1R3B, PPP2R3C, PPP4R3B, PRDM16, PRDM2, PRDX3, PRKAR1A, PRKAR1B, PRKAR2A, PRKCZ, PROCA1, PRR19, PRRX2, PRXL2C, PSKH1, PSMD6, PSPC1, PSPH, PSTPIP1, PTDSS2, PTGR2, PTPA, PTPMT1, PTPN18, PTPRG, PTPRN2, PUS1, QTGAL, R3HDM1, RAB11FIP3, RAB1B, RAB34, RAB35, RAB39A, RAB40B, RAB5C, RAB6B, RABL6, RAD51D, RAD9B, RAP1GAP, RAPGEFL1, RASIP1, RASL10B, RBM28, RBM4B, RBM7, RBPJL, RCBTB2, RCC2, RDH13, RET, RETSAT, REXO1, RFX1, RGPD1, RGPD2, RHBDF2, RHOU, RHPN2, RNF14, RNF207, RNGTT, RNH1, ROGDI, RPS3, RPS5, RPS6KA2, RRAGA, RRAS, RRBP1, RSPH9, RTBDN, RTCB, RTF1, RUFY1, RUNDC3A, RUNX1, RUNX2, RXRA, RYR2, S1PR4, SAE1, SAP30L, SARDH, SAT2, SBF1, SBNO2, SCN1B, SCN8A, SCRT2, SCYL1, SDK2, SEC16A, SEC22C, SELENOW, SEMA6D, SESN2, SF3B3, SFMBT1, SFRP5, SGF29, SGSM2, SHBG, SHCBP1L, SHISA7, SHROOM1, SHROOM4, SIK2, SIM1, SIRPA, SLC10A4, SLC12A5, SLC12A7, SLC12A8, SLC12A9, SLC16A13, SLC16A14, SLC18B1, SLC25A15, SLC25A53, SLC29A1, SLC29A4, SLC2A1, SLC2A9, SLC33A2, SLC35E2B, SLC35F4, SLC35F6, SLC38A9, SLC43A1, SLC47A1, SLC5A8, SLC6A11, SLC6A12, SLC7A5, SLC8A2, SLX4, SMAD4, SMIM17, SMIM45, SMPD3, SNAI3, SNCB, SNRPN, SNTG2, SNX27, SNX3, SOX1, SOX7, SPATA4, SPEF1, SPG7, SPI1, SPIDR, SPTBN4, SREBF1, SRRM2, SRSF12, SSC5D, SSR2, SSTR5, ST6GALNAC6, ST8SIA5, STK10, STX1A, STYXL1, SULT1A1, SUN1, SWI5, SWSAP1, SYNPO, TAF9B, TBC1D24, TBCB, TBPL2, TBX3, TCAF1, TCF15, TCF25, TEAD3, TEDC1, TEX22, TEX261, TFCP2, TFCP2L1, TFR2, TGFA, THADA, THAP5, THBS2, THEM4, THTPA, TIMP2, TIRAP, TJP2, TLX1, TMED2, TMEM132E, TMEM278, TMEM42, TMEM82, TMEM92, TMPPE, TMPRSS6, TNRC18, TNXB, TOMM40, TOP1MT, TOX4, TP73, TPD52L2, TRABD2B, TRAPPC9, TRIL, TRIM27, TRMT1, TSACC, TSKU, TSPAN4, TTC21A, TTC27, TTC31, TTC9B, TTLL10, TTLL13, TUBA3C, TUBGCP5, TULP1, TXNRD1, TXNRD2, TZMP1, U2AF1, U2AF1L4, UBE2K, UBE2Q2, UBFD1, UNC93B1, UNG, UPK3B, URI1, VPS4A, VSTM4, VSX1, VSX2, WDR33, WDR45, WDR45B, WDR73, WFDC1, WIPI1, WNK2, WNK4, WNT10A, YAE1, ZBTB16, ZBTB4, ZCCHC14, ZDHHC1, ZDHHC5, ZFHX3, ZFP64, ZFR2, ZFYVE28, ZIC1, ZMAT5, ZMPSTE24, ZNF142, ZNF148, ZNF213, ZNF232, ZNF251, ZNF354A, ZNF423, ZNF460, ZNF480, ZNF500, ZNF517, ZNF544, ZNF546, ZNF559, ZNF559-ZNF177, ZNF560, ZNF599, ZNF619, ZNF653, ZNF668, ZNF695, ZNF703, ZNF766, ZNF77, ZNF787, ZNF79, ZNF790, ZNF791, ZNF821, ZNF831, ZNF835, ZSCAN29
